Paper: PMC9369865
Source: Rummagene, which extracts columns of genes from supplementary tables. Genes are given as human symbols even where the study used another organism, and not in the table's order.

Column: molecules-27-04828.nxml--Formulations
Caption: stearylamine. Proliposomes prepared with stearylamine resulted in a positive surface charge of 21.3–39.7 mV (**Table 7**)  Particle size, zeta potential, and encapsulation efficiency for proliposomal formulations (n = 3)F1F2F3F4F5F6F7F8
Genes (6): ATP5PF, F5, F2, F7, F3, F8
